Source: Rummagene, which extracts columns of genes from supplementary tables. Genes are given as human symbols even where the study used another organism, and not in the table's order.

Genes (9): PROK2 ACSL4 IL1B GALNT14 CREB5 MGST1 MAPK14 LCN2 ACSL1
Column: 41598_2025_15182_MOESM2_ESM.docx-0-Table_s1_Lasso_coefficient_table

Paper: PMC12361573
